Paper: PMC11842318
Gene lists read by software from the paper's tables and supplementary files (Rummagene). Names were converted to human gene symbols, whatever the organism studied; row order is not kept.

Column: Table1.docx-0-Gene_Name
Genes (55): CXCR3, CXCL8, TNF, IFNAR2, IFNB1, MX1, CCL4, HLA-A, JAK1, TLR4, IRF7, CCL3, HLA-B, IFITM3, IRF9, HLA-C, S100A8, SOCS1, IFIH1, TLR8, IFITM2, ACTB, ZBP1, SAMD3, MNDA, IFNGR2, IRF3, IFNG, B2M, FOSB, STAT2, NFKBIA, FOS, GAPDH, IFI6, JUP, JUNB, IRF1, S100A9, TNFAIP3, ISG15, RIGI, HLA-DQB1, IFI30, STAT1, IL1B, JAK2, IFNA1, CD86, IRF5, LYZ, CXCL10, CX3CR1, IFNGR1, TYK2
